Paper: PMC7348140
Source: Rummagene, which extracts columns of genes from supplementary tables. Genes are given as human symbols even where the study used another organism, and not in the table's order.

Column: JCMM-24-8236-s001.docx-0-Target_gene
Caption: It is reported that lncRNA NR2F1‐A**S1**  Table S1  Click here for additional data file
Genes (280): ZNF607, ACTR2, NFE2L1, ALKBH6, HCN1, NDOR1, ARPC1B, TENT4B, ARL5A, ARMCX3, CHL1, ABI2, SLC44A1, AP4E1, MRRF, SIRT6, LARP4, MSN, PRDM15, BBX, PAX5, RNASEH2C, YIF1B, PHF20, LAMC1, TSPYL4, MACROD2, WNK1, MARK4, RRM1, POM121, MOG, GRIN1, VPS52, JDP2, RBBP5, DALRD3, TAS1R1, TRIM33, SHISA6, TACC1, ATG9A, VSIR, HSPA12A, SYT2, HPSE2, CAMK2G, FGFR2, COX4I1, NHS, MTHFD1L, TANC2, CREB3L3, SULT4A1, TSFM, MANF, BSN, PPP1R16B, BRD3, CELSR2, ELAPOR1, HAPLN1, CBL, SEC31B, SCAI, FOXP1, ZNF579, C1orf21, XRN1, TOR2A, DLG2, CDH1, HOXA3, USP7, ESR2, MIGA2, TGOLN2, CAMK2A, SOX4, ANAPC16, TSR1, ABCB8, G6PC2, RNF141, ZSCAN12, FBXW7, NKX2-1, SP6, MED11, KIF2A, PLA2G15, ZNF207, ARHGEF10L, PELI3, ADAM17, CLCN6, UPK1B, FRZB, ZDHHC18, TSPYL5, TERF2, ZBTB39, SIK2, ETS1, MEF2C, RASSF4, DAB2IP, GRK3, PLD1, BTBD19, CRK, CNOT6, PPP1R1A, ZBTB43, SNX18, ATXN7L3B, NFATC1, HELZ, TYRO3, FOXP2, TEX19, BRPF3, PABPC1L, PANK1, SV2A, CADM1, IGF1, UBE2G1, MAPK1, PLD3, USP15, TMEM33, ABHD14B, WNK4, ZBTB16, TUBB6, BAMBI, PDIK1L, DUSP2, FAM168A, RNF150, ADAMTS18, FPGS, TCF4, SEPTIN8, WAPL, GNG12, RAB14, MACC1, STYX, MYT1L, EFNA5, CRELD1, LRCH4, DGKH, ADORA1, DUSP16, BRD4, FTCD, EIF4E3, ICOS, F11R, HAUS3, AGPAT5, SLC22A23, SLK, FBXO33, RASA1, POLR3C, SEPTIN4, TNRC6B, PEX5L, BCL2L2, SAR1A, AKAP12, DES, RASAL1, GNAI3, UBE2K, DUOX1, DVL3, TM6SF1, PCDH1, IPO9, TMEM229B, FAM120A, AAK1, GGA1, LSM14A, OSBPL3, RNF114, TTL, TXLNA, RAB30, ZFP36L1, MBD5, RUNX2, USP45, FMOD, UBE2Q1, SRI, NRP1, TTC39A, TANC1, SLCO3A1, SARM1, ALPK3, PPP4R1, MAF, RPH3A, IP6K1, VWA1, ERC1, LRRC59, HIF1AN, TSPYL1, CCNQ, CD276, RTL6, MATCAP1, SRGAP3, ATXN7L3, PTPN12, PTPRT, MAPT, SNAP29, ZNF652, AKT3, CPLX2, TBL1XR1, SNX30, RPUSD1, RNF121, SEMA6D, HUNK, RPP25, YRDC, SCARF1, DCUN1D3, NFIA, THBS1, NUFIP2, F10, TGFBRAP1, SS18L1, XIRP1, SOX6, ARFGEF2, RGS7BP, FBXL18, PBX1, MAFB, TPM3, PCDH11X, ZFAND3, ATXN7L1, DBNL, ACACB, PCGF3, UBFD1, MAPK1IP1L, SH3PXD2A, TRIM73, SEC61A2, TAF1, ZBTB7B, PIRT, CACNB4, SNRPE, TMEM92, MORC4, ERG28, GPD2, INSM1, MYPN, STXBP1, PKNOX1, B4GALT7, ARHGAP32, PCBD2
